Paper: PMC3308871
Gene lists read by software from the paper's tables and supplementary files (Rummagene). Names were converted to human gene symbols, whatever the organism studied; row order is not kept.

Column: zbc41616.nxml--KDM
Caption: members, the Km values for H3K9me3 were similar or slightly lower than for H3K9me2 (**Table 1**)  Kinetic analyses of the KDM4 subfamilyKinetic analysis of the methylation state selectivity for the KDM4 subfamily members with H37–14K9me3 and H37–14K9me2 employing an HCHO release assay. Errors represent S.D. of three replicatesKmKDM4AKDM4BKDM4CKDM4DKDM4E
Genes (5): KDM4A, KDM4B, KDM4C, KDM4D, KDM4E
